Paper: PMC4730314
Source: Rummagene, which extracts columns of genes from supplementary tables. Genes are given as human symbols even where the study used another organism, and not in the table's order.

Column: ijms-17-00069-s001.xls-Table_S1F-Unnamed_2
Caption: Click here for additional data file
Genes (71): ACTN4, AIFM1, ALG5, ANPEP, APCS, ATP2A2, ATP4A, ATP4B, ATP5F1A, ATP5F1D, ATP5MG, ATP5PD, ATP5PO, CA2, CA9, CCT2, CHGA, CKB, CLIC1, COL12A1, COL14A1, COL15A1, COL1A2, COL3A1, CS, CTNNB1, CTSD, DDOST, DES, EZR, F13A1, FBN1, FLNC, FN1, HMGCL, HNRNPC, HSD17B10, HSPG2, IDH2, LDHB, LMNA, LTF, MT-ATP6, MT-ND5, MYLK, NDUFA12, NDUFA9, NDUFAB1, NNT, OXCT1, PDIA6, PHB1, PHB2, PNP, PRDX2, RAB1B, SDHB, SEC61G, SLC25A31, SLC4A1, SND1, SORBS1, SUCLG2, TMED10, TMED5, TMED9, TTN, UBXN6, USO1, VDAC1, VDAC2

Column: ijms-17-00069-s001.xls-Table_S1G-Unnamed_2
Caption: Click here for additional data file
Genes (65): ACAA2, ANXA1, ARPC1B, ARPC2, ATP5ME, C3, CALD1, CAPG, CBX3, CFH, CMPK1, CNN1, CP, CYCS, DPYSL3, EEF1B2, EIF4A1, EIF4A3, FGB, FGG, HNRNPA2B1, HNRNPD, HNRNPL, HNRNPR, HPX, HRG, HSP90AB1, HSPB1, ILF2, INTS4, LAP3, MCAM, MYL12B, MYL9, NDUFV2, NPM1, PA2G4, PCNA, PEBP1, PFN1, PGM5, POLR2A, PPA1, PRPF8, PSMA7, PYGB, RAN, RCN1, RPL11, RPS12, SEC61A1, SET, SFN, SNRPF, SOD1, STIP1, STRAP, TAGLN, THY1, TKT, TPM4, TYMP, VIM, WARS1, YBX1
